Gene lists read by software from the paper's tables and supplementary files (Rummagene). Names were converted to human gene symbols, whatever the organism studied; row order is not kept.

Genes (13): ATP6V1C2 ATP6V1C1 ATP6V1E2 ATP6V1B2 ATP6V1B1 ATP6V1A ATP6V1D ATP6V1G3 ATP6V1E1 ATP6V1H ATP6V1G1 ATP6V1G2 ATP6V1F
Column: ijms-24-04512.nxml--Unnamed_8
Caption: as different isoforms [90]. In yeast cells, V-ATPase subunits are encoded by single-copy genes (**Table 1**)  Isoforms of V-ATPase subunits in different eukaryotesATP6V1AATP6V1B1ATP6V1B2ATP6V1C1ATP6V1C2ATP6V1DATP6V1E1ATP6V1E2ATP6V1FATP6V1G1ATP6V1G2ATP6V1G3ATP6V1HATP6V0a1ATP6V0a2ATP6V0a3ATP6V0a4ATP6V0c-ATP6V0bATP6V0d1ATP6V0d2ATP6V0eRNAseK23

Paper: PMC10003446
